Paper: PMC6468656
Gene lists read by software from the paper's tables and supplementary files (Rummagene). Names were converted to human gene symbols, whatever the organism studied; row order is not kept.

Column: cancers-11-00303-s001.xlsx-工作表1-Symbol
Caption: Click here for additional data file
Genes (695): ARSD, HRH1, ZNF467, CLYBL, MSRB3, LRP4, CENPI, APOOL, FBRSL1, PMP22, TSPAN13, CLDND1, RAB42, IRF7, LAMB3, NFIB, UBE2S, FAM228B, ATP8B1, KLHL15, GAS2L3, PHKB, MFSD1, ABHD5, F11R, PGM2, H2BC5, PATJ, ABCC2, RHEBL1, SPNS2, LYPLAL1, MZF1, MYRF, PPP1R3D, CCAR2, STX3, NRIP3, UBALD2, VMP1, ELOVL7, NAGA, RBKS, ATP6AP1, DIS3L2, DHFR2, PID1, SLC39A7, PCMTD1, USP34, DSCC1, GGH, AUNIP, TDP1, CXCL1, IQCK, PIK3C3, CAV2, DYNLL2, ERCC6L, CALR, SCML1, DNAI4, RAB27A, CD274, RAB11FIP1, LIG3, GPR137B, ZNF207, UBN2, TMEM150A, LEPR, KIAA0930, CAMSAP3, TLCD4, BMAL2, ROR1, RNF128, RGCC, DBNDD1, CLEC4E, SAC3D1, NSDHL, SLC8A1, CAMK4, YIF1B, KANSL1L, CES2, TMEM80, AFF1, FBXO45, TMEM129, GLS, MYO5B, NPR3, TRIM52, PPL, OGFOD3, DAB2, MAP3K8, ADAM12, PTPRB, TMEM220, TMEM39B, ZNF229, ISL2, MAPK8IP3, PTPRR, SRGN, CYP1B1, RILPL2, LYAR, CRYAB, LRP12, COXFA4L3, PPP3R1, MGAT2, CCDC148, DLGAP5, PPID, COL4A3, PLEKHA8, IFIT3, SNAP25, SIPA1L2, POLA2, GYG1, TSPAN5, RAB26, PLOD1, PARVA, MYO10, VPS41, ABHD14A, TGFBR1, SFRP4, FNBP1L, MACF1, KIAA1671, GOLT1A, SAP30, MMP14, LRR1, UBE2E2, AMPD3, CRIM1, BKGD, CKAP2L, CATSPER1, CCL5, CNOT7, SCARB1, SMAP2, IFT22, ZBTB44, SLCO3A1, USH1C, IL17RB, PTGES, SMIM13, PRPS1, PSPH, SLC3A1, FKBP10, LIAT1, ARHGEF28, TMT1A, HNRNPUL1, CHN1, CSTF2, NME7, HKDC1, RFLNB, GMCL1, ZBTB20, MOB3B, FNTA, TIGD1, SIRPA, HSP90AA1, ATP8B3, ARF6, H2AC6, NR1H4, LIN52, POLI, SH3RF1, CDK15, TNPO1, VRK1, SAV1, TTC28, LPCAT2, FN1, LPAR6, IL4I1, SRPX, ZSCAN30, TPPP, PPP1R9A, ZNF117, WDHD1, FGB, CYB5D2, TSTD1, CPT1C, FBN1, SLC25A37, RASSF6, NOVA1, CDCA4, TEDC1, KPNA4, FRAS1, HSPA2, SOCS1, RBM3, PSG9, DTX4, GNB5, H3C6, BLM, NLRP3, SDC1, IDNK, RGS4, PHACTR2, CXCL5, LACTB, KIFC1, CDR2L, SEC22C, MMP2, BORA, OTUD1, PLEKHA6, PNMA2, ATRIP, VEGFC, P3H1, PRKAB2, TGFB2, PCBD2, LHX8, DDX24, SH3BGRL3, NT5E, LACTB2, ERO1A, TMEM37, GASK1B, WDR5, COBL, HDAC4, CNPY3, MTUS1, CDC42, CASP7, NCAPH, SHC3, CNRIP1, AFAP1L1, MCM10, FAR2, SEPHS1, USP13, ETV6, CHST13, GOLIM4, PTBP3, CSNK1A1, TRIM73, SLC26A2, PIK3CD, EPB41L2, DECR2, HOGA1, KCNJ8, WDFY3, ZNF397, HYCC1, TRIM38, LIFR, EGR1, UBTF, RNF24, SPP1, TSPAN12, CRB3, FGFR3, FST, CFAP69, CDKL3, IL6R, STC2, DAB2IP, KIF4A, CARHSP1, EME2, AP1S2, HK1, BBS1, HNF1B, MFSD2A, MICAL2, ZIK1, GYS1, KIF15, IGSF8, FTSJ1, TMEM216, P4HB, SCG5, HNF4G, UGT2B28, SLC17A1, NRP2, SLC20A1, C21orf91, EPHA7, PSG4, TNFSF9, LRP8, GALNT5, EHHADH, AGT, ASF1B, PARD3B, PC, AURKB, SLC16A4, BIVM, SUPT7L, NCOA3, SLC35F5, SLC1A3, WDR20, LRRC8C, ZNF30, STK10, TTC39C, S1PR3, SLC35A2, BCL2L12, JAZF1, AZI2, TUBB4B, SMIM24, ANXA4, CDC42EP3, MTHFD2, CKAP4, CRYL1, ZNF569, SVIL, GATD1, TENT5A, FOXO1, INSIG1, LYN, PDK3, NLGN1, AFTPH, CFAP221, ARHGAP6, OLFML2B, NAPG, DGKE, GUCY1A1, TPRA1, WIPI2, MTR, SLC44A5, CD109, SH3KBP1, MTSS1, SOX6, PPM1B, BPNT2, CD83, HYAL1, HGD, ARHGAP28, SCLT1, PNP, DYNC1I1, CEP290, TRIM7, ADGRG6, PBLD, GLUL, CLN8, MBD5, COL8A1, NT5DC2, LMF1, JARID2, MESP1, PTP4A3, MYOM2, CSTF2T, SLC12A7, SLC67A1, FHIT, BCL2, UBE2Q2, SNN, GRB7, GLI3, TFDP1, HHIPL2, GPR176, FABP5, FAM13B, SEC16B, GPX3, ITGB6, TMEM273, ADISSP, ETV5, HHAT, CBR3, ACAT2, GRIP1, TMEM116, FGFR1, HAUS8, IL6, AMZ1, BICDL1, STC1, KDELR3, MFSD12, D2HGDH, KIF1C, STAC, HPRT1, ACOT7, SLC35G2, PLA2G12A, PANK4, PLPP4, JCAD, GCDH, PGGHG, SMOX, ARRB1, YPEL3, CYP27A1, NIT1, FEN1, CYP4V2, ABCB1, TCF4, QRFPR, RSL1D1, PTX3, SNAI2, CAVIN1, C1RL, P3H2, SLC16A5, NKIRAS1, CD82, RCN2, ITPR2, PDCD6, TNS1, TGM2, TM2D2, SMG9, CARD11, LMNB1, C3orf52, TRAM1, SLC27A2, DYNC1LI1, HSBP1L1, PLEKHG4B, SKP2, ADAMTS15, SPDYE2, PSMG1, CTSZ, KIAA1217, TIMD4, HAUS7, GSTT2, SDF4, TRIM56, CHST1, APBB2, ITGA5, FZD8, KIF2C, ZNF789, PIK3R1, ELP2, DMGDH, ZBTB18, PKP2, PLAAT1, LRRK2, NR1D2, PAK2, GNAI2, UBE2I, CCDC28B, DLX2, PDZK1, CD55, EIF5A2, ADAMTS5, FLG, MLLT10, TMEM117, PCOLCE2, PPP1R3B, SSPN, PRKCQ, SGK2, DNASE2, ZNF850, CALHM6, OSBPL6, MLLT11, FGFR4, GPR68, RBL1, DNAJC22, OGDHL, MTMR10, GLMP, FOXD1, KLC1, CFLAR, FKBP14, MAN2B1, C1QTNF1, CHST2, CIART, TBPL1, EFNA5, DSP, FGD4, CPEB2, CHD1L, FKBP7, DDIAS, FXYD5, LOX, CCDC22, OPLAH, RUFY3, EPOR, INSR, SSR1, ALOX5, ARAP2, NLRP1, TNC, ECM1, TMED10, ADAM9, EPN2, GLIS3, PPM1L, CCBE1, RIOX1, MGAT1, BBS12, CD40, FUT8, DOK4, CSRP2, CDC25A, RBM47, CCDC85B, NFX1, SPATA13, AURKA, GABPB1, CHST10, DYNC2LI1, HERC5, DAPK1, FPR1, ENPP1, METTL9, PLEK, PRKAA2, SLC25A15, TMCC1, GRTP1, COLGALT1, FAM110C, GPRC5B, MGRN1, MCM4, PLA2G4A, CCDC124, SAMD5, FMNL1, RAB6B, HLA-B, CLHC1, DCAF15, OSCP1, XBP1, C2orf68, MGLL, TMEM106B, PARVB, MGST1, GAS2, CFI, ATP5F1C, UNC5CL, CHSY1, QPCT, ZNF570, RBPMS2, ITPRIP, ECHDC2, G0S2, MYO5A, COL7A1, HYI, SLC35D2, RNASEH2A, MYL5, GNB1, AGBL3, ANKH, UST, SPIN4, MOXD1, APBA1, LNPEP, CCNB2, NADK, OSBPL10, CLMP, PTCD3, NAA38, DLX1, LEF1, EPB41L4A, ANKRD6, PROS1, SUV39H1, RPS24, PORCN, PLAUR, WASHC4, TNIK, RTTN, SCPEP1, ZNF512B, BHLHE41, BUB1, PPARGC1A, RAB3IP, EFHB, LLGL2, PARD6B, TMEM184A, MIGA1, ATP5MC3, GPR157, STYK1, STK36, CCNE2, ARHGEF19, APOM, MACROD1, KNL1, RMND5A, ATL3, CAMK2N1, ICMT, PIK3AP1, EGFR, MDH1, NUDT11, MTG2, ANP32E, CTHRC1, KIF12, SH3PXD2B, PSG7, LEPROT, G3BP2, SLC1A4, HMGB3
